Gene lists read by software from the paper's tables and supplementary files (Rummagene). Names were converted to human gene symbols, whatever the organism studied; row order is not kept.

Genes (15): ADRA1A, ADRA1B, ADRA1D, ADRA2A, ADRA2B, ADRA2C, ADRB1, ADRB2, ADRB3, DRD1, DRD2, DRD3, DRD4, DRD5, ITPRIPL2
Column: peerj-06-4593-s001.xlsx-Sheet1-Unnamed_3
Caption: included mammals, birds, reptiles, amphibians, coelacanths, teleost fish, holostean fish, cartilaginous fish and cyclostomes (**Table S1**)  Accession numbers of dopamine receptor genes used in this study  Click here for additional data file

Paper: PMC5900934
